Paper: PMC12519600
Gene lists read by software from the paper's tables and supplementary files (Rummagene). Names were converted to human gene symbols, whatever the organism studied; row order is not kept.

Column: 12872_2025_5206_MOESM1_ESM.docx-1-Gene_symbol
Genes (12): STAT3, SDHA, CXCL10, IL18, IL1B, CXCL2, FOXO3, YWHAZ, NLRP3, ATP5F1B, TP53, PRKAA1
